Source: Rummagene, which extracts columns of genes from supplementary tables. Genes are given as human symbols even where the study used another organism, and not in the table's order.

Genes (5): MCM5, MCM8, MCM9, MCM4, MCM2
Column: genes-10-00331.nxml--MCMs
Caption: and non-histone proteins [151]. Several studies revealed that MCM proteins are substrates for acetylation (**Table 7**)  MCM acetylation in human cancer cellsMCM2MCM3MCM4MCM5MCM6MCM7MCM10

Genes (7): MCM5, MCM6, MCM3, MCM7, MCM10, MCM4, MCM2
Column: genes-10-00331.nxml--Protein
Caption: and non-histone proteins [151]. Several studies revealed that MCM proteins are substrates for acetylation (**Table 7**)  MCM acetylation in human cancer cellsMCM2MCM3MCM4MCM5MCM6MCM7MCM10

Genes (9): MCM5, MCM2, MCM6, MCM10, MCM4, MCM3, MCM8, MCM9, MCM7
Column: genes-10-00331.nxml--Proteins
Caption: and non-histone proteins [151]. Several studies revealed that MCM proteins are substrates for acetylation (**Table 7**)  MCM acetylation in human cancer cellsMCM2MCM3MCM4MCM5MCM6MCM7MCM10

Paper: PMC6563057
